Paper: PMC11780905
Source: Rummagene, which extracts columns of genes from supplementary tables. Genes are given as human symbols even where the study used another organism, and not in the table's order.

Column: fmed-11-1470381.nxml-TABLE_1-Mesnil_et_al_79; fmed-11-1470381.nxml-TABLE_1-Cabrera_López_et_al_93
Genes (5): CD101 IL3RA IL5RA PTPRC SELL

Column: fmed-11-1470381.nxml-TABLE_1-Matucci_et_al_91_and_Vultaggio_et_al_92
Genes (6): CCR3 CD101 IL3RA IL5RA PTPRC SELL
